Gene lists read by software from the paper's tables and supplementary files (Rummagene). Names were converted to human gene symbols, whatever the organism studied; row order is not kept.

Genes (9): DCHS2, ALDOA, CCDC150, NBPF10, TDRD9, TCF25, CLIP1, MLXIP, KCNJ6
Column: pgen.1004711.s005.pdf-0-Gene
Caption: Exome sequencing analysis pointed to 10 candidate genes harboring homozygous mutations (**Table S1**)  Candidate genes with exome analysis.(PDF)  Click here for additional data file

Paper: PMC4230727
